Paper: PMC9524248
Source: Rummagene, which extracts columns of genes from supplementary tables. Genes are given as human symbols even where the study used another organism, and not in the table's order.

Column: Table4.DOCX-0-Name
Caption: Click here for additional data file
Genes (33): XPO1, VHL, EGFR, AR, CTNNB1, HDAC3, RUVBL2, RELA, TP53, STAT1, HSP90AA1, PARP1, MDM2, NR3C1, TRIM28, HSPA4, NTRK1, TRAF6, ESR1, HSP90AB1, ENO1, BRCA1, EP300, MYC, HDAC1, HSPA8, MAPK8, HIF1A, STAT3, VCP, PML, PPP1CA, SRC

Column: Table3.DOCX-0-Intersection_gene
Caption: Click here for additional data file
Genes (10): AKR1B1, HK2, CD40LG, HIF1A, AKR1C3, MMP9, CYP1B1, STAT1, PTGS2, STAT3

Column: Table2.DOCX-0-Gene_names
Caption: Click here for additional data file
Genes (37): S100A12, APOBEC3A, CAVIN2, ACSL1, LEF1, MAL, CD79B, MFGE8, GZMK, PCED1B, FCGR3B, FOLR3, TMEM204, MMP9, PASK, CRISPLD2, PDK4, VPREB3, ORM1, NELL2, CCR7, HLA-DQB1, FCMR, CA4, ITK, LY96, OLFM4, VCAN, PADI4, CD6, FCRLA, ID3, ECHDC2, FLT3LG, IL7R, HLA-DRB1, ARG1
